Paper: PMC8847425
Source: Rummagene, which extracts columns of genes from supplementary tables. Genes are given as human symbols even where the study used another organism, and not in the table's order.

Column: 41467_2022_28531_MOESM4_ESM.xlsx-Supplementary_Data_1-Unnamed_11
Caption: their different patterns of relative H3K27me3 signal intensity in close proximity (−5 kb to +**1**)  Supplementary Data 1
Genes (1710): ABCD2, ABCD3, ABCG1, ABHD15, ABL1, ACADL, ACAP3, ACIN1, ACO1, ACOT13, ACOX3, ACP2, ACTR10, ACTRT3, ACYP2, ADAM9, ADAMTS4, ADAMTS6, ADAP1, ADCK5, ADGRE5, ADHFE1, ADPRH, ADSS1, AFF1, AFG2A, AGA, AGL, AGO4, AGRN, AIDA, AIMP1, AK6, AKAP10, AKIRIN2, AKR1B10, ALCAM, ALDH16A1, ALDH2, ALDH7A1, ALG1, ALG9, ALKBH1, ALKBH4, ALPK1, ALYREF, AMBRA1, AMIGO3, AMMECR1, ANAPC1, ANAPC11, ANAPC2, ANKFY1, ANKRA2, ANKRD10, ANKRD17, ANKRD37, ANKRD40, ANKRD44, ANKRD49, ANKRD52, ANKS3, ANO6, ANP32E, ANTKMT, ANXA5, AOAH, AP1AR, AP2A2, AP3B1, AP3S1, AP4S1, AP5S1, APIP, APOC4, APTX, ARCN1, ARF1, ARF6, ARFGAP2, ARG1, ARHGAP18, ARHGAP4, ARHGAP9, ARHGEF1, ARHGEF39, ARHGEF6, ARID1B, ARID3A, ARID4A, ARID5A, ARIH1, ARL15, ARL4C, ARL4D, ARL5C, ARL6IP1, ARL6IP5, ARL8A, ARL8B, ARMC6, ARMC8, ARNT, ARRB2, ASGR2, ASMT, ASPNAT, ATAT1, ATF5, ATF6, ATF6B, ATF7, ATF7IP, ATG12, ATG2A, ATG2B, ATG3, ATG4C, ATM, ATP11C, ATP13A2, ATP5MC2, ATP5MC3, ATP5MK, ATP5PO, ATP6V0E1, ATP6V1B2, ATP6V1D, ATP6V1G2, ATP8A1, ATXN1, ATXN2, ATXN7L2, ATXN7L3, AUP1, AVL9, AWAT2, B3GNT2, B4GALT6, B4GALT7, BABAM2, BAG3, BAHCC1, BAHD1, BANP, BAZ1B, BAZ2B, BBX, BCAR3, BCCIP, BCL2L11, BCL3, BHLHE41, BIN1, BIRC2, BLTP3A, BLVRB, BLZF1, BMI1, BOLA1, BORA, BORCS8, BRD3, BRD8, BRD9, BRIP1, BRK1, BRMS1, BSDC1, BTK, BUB1B, BZW1, C1D, C1GALT1, C1GALT1C1, C5AR1, C5AR2, C8G, CABIN1, CACTIN, CACUL1, CACYBP, CALM2, CAMKMT, CAMLG, CAND1, CANX, CAPN10, CAPN15, CARD11, CARD19, CARS2, CASC3, CASP2, CASP3, CASP8, CAST, CBL, CBR1, CBR4, CBX4, CBY1, CCDC107, CCDC117, CCDC12, CCDC134, CCDC25, CCDC28B, CCDC57, CCDC71L, CCDC74A, CCDC80, CCDC85B, CCDC88B, CCL4, CCNG2, CCNL2, CCT3, CCZ1, CD151, CD28, CD300C, CD300LB, CD302, CD37, CD48, CD74, CD80, CD82, CD86, CDC25B, CDC42SE1, CDCA7, CDIPT, CDK11B, CDK13, CDK19, CDKL3, CDKN2AIP, CDKN2C, CEACAM16, CENPA, CENPC, CENPN, CENPT, CEP192, CEP350, CEP43, CERK, CFAP119, CFAP126, CHAF1A, CHCHD4, CHCHD5, CHD2, CHM, CHMP1B, CHMP2B, CHMP5, CHRAC1, CHTOP, CIAO2B, CIAPIN1, CIDEB, CILK1, CKS1B, CLASRP, CLCN3, CLCN5, CLCN6, CLEC10A, CLEC2D, CLEC6A, CLIC4, CLK2, CLN3, CLPP, CLUH, CMAS, CMC2, CMKLR1, CMPK2, CMTM3, CNNM4, CNOT1, CNOT12, CNPY2, CNPY3, CNTRL, CNTROB, COA7, COASY, COLGALT1, COMMD1, COMMD10, COMMD2, COMMD6, COMMD8, COMMD9, COPE, COQ10A, CORO7, COX10, COX14, COX16, COX17, COX18, COX7B, COX8A, CPEB3, CPNE3, CPPED1, CPSF6, CPSF7, CRK, CRNKL1, CRYBG3, CSE1L, CSGALNACT2, CSK, CSNK2B, CSTF3, CTC1, CTCF, CTNNB1, CTSO, CTSS, CTU2, CUL5, CUL7, CUTA, CWC25, CXCR4, CYB5D1, CYB5R3, CYB5R4, CYP20A1, CYSLTR1, CYTH1, DAP3, DAPP1, DBP, DCAF13, DCAF17, DCAF6, DCAF7, DCP1A, DCP2, DCTN1, DCTN2, DCTN4, DCTN5, DDHD2, DDX24, DDX50, DEK, DENND1A, DENND1B, DENND1C, DENND4B, DENND6B, DERL2, DESI2, DGCR8, DGKD, DHDH, DHX30, DHX35, DHX58, DHX9, DIMT1, DIRAS2, DLG2, DMXL1, DNAAF19, DNAI3, DNAJA1, DNAJB1, DNAJB11, DNAJC15, DNAJC3, DNAJC5, DNAJC7, DNAJC9, DNAL4, DNLZ, DOK1, DPF2, DPY19L4, DQX1, DR1, DRC3, DRC9, DRG1, DROSHA, DSN1, DTL, DUS3L, DUSP16, DUSP22, DUSP23, DUSP7, DXO, DYNC1H1, DYNC1I2, DYNC2I2, DYRK1A, E4F1, EAF1, EAF2, ECH1, EDEM1, EDRF1, EEF2KMT, EGR1, EID1, EIF2S1, EIF4A1, EIF4A3, EIF4EBP1, EIF5B, ELF1, ELF2, ELMO1, ELOA, ELOF1, ELOVL1, ELP2, EMC3, EMC7, EMD, EMG1, EMILIN1, ENDOD1, ENO1, ENPP6, EPM2AIP1, EPSTI1, ERAL1, ERH, ERI1, ERP29, ERP44, ESCO2, ESRRA, ETFB, ETS2, ETV3, ETV5, EXOC4, EXOSC5, EXOSC8, F8A1, FAABTP, FAM110A, FAM120A, FAM162A, FAM193A, FAM216A, FAM219B, FAM227A, FAM3A, FAM53B, FANCD2, FANCD2OS, FARS2, FAU, FBH1, FBL, FBRSL1, FBXL12, FBXL5, FBXO11, FBXO28, FBXO3, FBXO33, FBXO36, FBXO7, FBXW11, FBXW5, FCF1, FCGR2B, FDXACB1, FEM1A, FEN1, FGFR1OP2, FHIP1B, FKBP2, FKBP7, FKBP8, FKBPL, FLII, FLNB, FLVCR1, FMR1, FNBP1, FNIP1, FOXN3, FOXP1, FOXRED1, FPGT, FRAT2, FRG1, FRMD6, FRS3, FSCN2, FUNDC2, FYTTD1, GAB1, GAB2, GABARAP, GABARAPL1, GABARAPL2, GABPA, GADD45B, GADD45G, GAK, GALK1, GALNT10, GALNT11, GAN, GAR1, GATAD2B, GBA1, GBE1, GBP2, GBP3, GBP7, GCAT, GCC1, GCH1, GCLM, GDA, GDAP2, GDF9, GDPD5, GEMIN6, GEN1, GFM2, GGNBP2, GGPS1, GGT7, GGTA1, GID4, GLB1, GLCCI1, GLIPR1, GLMN, GLRX, GLRX5, GLUL, GLYCTK, GM2A, GMEB1, GMEB2, GMNN, GNAI2, GNAI3, GNG5, GOLGA3, GOLPH3, GON4L, GPAA1, GPALPP1, GPANK1, GPATCH8, GPBP1, GPR160, GPR19, GPR65, GPSM3, GRIK5, GRINA, GRK2, GSKIP, GSTM1, GSTT2, GTF2A2, GTF2B, GTF2H1, GTF2I, GTF2IRD2, GTF3C4, GTF3C5, GTF3C6, GTPBP1, GTSE1, GUK1, GUSB, H2AZ1, H2BC14, H3C8, H4C2, H4C8, HACD4, HAT1, HAUS3, HAUS4, HCFC1R1, HCN3, HDDC3, HEATR6, HECTD1, HERC1, HERC4, HES7, HHAT, HIGD1A, HINFP, HMBOX1, HMGN1, HMGN2, HMGN5, HMGXB3, HNRNPA1, HNRNPL, HNRNPUL1, HNRNPUL2, HOOK2, HOOK3, HOXA1, HPCAL1, HPGDS, HPS4, HPS6, HSD17B12, HSD17B8, HSDL2, HSF2BP, HSF4, HSPA1L, HSPBAP1, HSPE1, HTRA2, HYAL3, HYI, IARS2, IBA57, IDH1, IDH3G, IER3, IER3IP1, IFI27, IFIH1, IFITM5, IFNGR1, IFT140, IFT52, IFT74, IGBP1, IGF1R, IGFBP4, IKBKE, IKBKG, IL10RB, IL18, IL18BP, IL3RA, IMP4, IMPDH2, INCENP, INIP, INTS8, IQCC, IRF2, IRF3, IRF8, IST1, ITCH, ITFG2, ITGAM, ITGB1BP1, ITGB2, ITIH1, ITPA, ITPRIPL2, ITSN1, JADE2, JAK2, JMJD6, JOSD1, JUND, KAT5, KATNB1, KBTBD2, KCNAB3, KCNJ2, KCTD10, KCTD18, KDM3B, KDM4D, KDM5D, KDM6B, KDM7A, KDSR, KHDRBS1, KIF11, KIF2A, KIF4A, KIF5A, KLC4, KLF10, KLHDC10, KLHDC4, KLHDC9, KLHL24, KLHL3, KLHL9, KMT2C, KMT5C, KNL1, KPNA2, KRT80, KTI12, L3HYPDH, L3MBTL3, LALBA, LAMP2, LAMTOR2, LARS2, LCLAT1, LDHA, LEMD3, LEO1, LEPROTL1, LGALS1, LGALS8, LGMN, LIAS, LIN54, LIN9, LMBRD1, LMBRD2, LMF2, LMNA, LONRF3, LPAR6, LPIN2, LPP, LRATD2, LRCH1, LRCH4, LRP1, LRP12, LRP5, LRRC14, LRRC27, LRRC40, LRRC41, LRRC75A, LRRC8A, LRSAM1, LSG1, LSP1, LST1, LTB4R, LTV1, LUC7L, LUC7L3, LY6G6F, LY9, LYRM2, LYRM4, LYSMD1, LYSMD3, MACO1, MAD1L1, MAFB, MAFG, MAFK, MAGT1, MAN1A2, MAN1B1, MAN2C1, MAP1LC3B, MAP3K11, MAP3K14, MAP3K20, MAP4, MAP4K4, MAPK7, MAPKAPK2, MAPKAPK5, MAT2A, MAT2B, MAZ, MBD6, MBNL1, MBNL2, MBOAT7, MBP, MBTD1, MBTPS2, MCPH1, MCRS1, MCUR1, MDC1, MEAK7, MED14, MED16, MED20, MED21, MED29, MED31, MEMO1, METTL23, METTL25, METTL4, METTL6, MFSD1, MGRN1, MGST1, MIB1, MIB2, MID1IP1, MIEF2, MIER1, MINDY3, MIS12, MITD1, MKNK1, MKS1, MLEC, MLF2, MLH1, MLX, MMAB, MMP14, MMP27, MMS22L, MNDA, MOAP1, MOB1A, MOB3C, MOCOS, MOK, MON1B, MORC3, MORN2, MORN4, MOV10, MPC2, MPHOSPH6, MPI, MPZ, MRE11, MRFAP1, MROH1, MROH8, MRPL11, MRPL2, MRPL30, MRPL36, MRPL41, MRPL42, MRPL48, MRPL52, MRPL54, MRPL57, MRPS12, MRPS26, MS4A12, MSANTD2, MSL1, MSL2, MSL3, MSR1, MSS51, MTF1, MTMR10, MTMR11, MTMR14, MTMR3, MTR, MTTP, MUL1, MUTYH, MVD, MYADM, MYBPC2, MYDGF, MYH9, MYL4, MYO1C, MYO1E, MYO5A, MYO9B, N4BP1, NAA16, NAAA, NAB1, NAB2, NADK, NAIF1, NAPEPLD, NARF, NARS2, NBEAL2, NBN, NCAPH, NCAPH2, NCBP2, NCF4, NCOA2, NDRG1, NDST1, NDST2, NDUFA13, NDUFB9, NDUFS1, NDUFS2, NDUFS6, NDUFS7, NDUFS8, NDUFV3, NECAP2, NEDD4L, NEDD8, NEIL1, NEK9, NELFA, NEMP1, NEURL4, NF2, NFAM1, NFAT5, NFATC3, NFIC, NFKBIB, NFKBIL1, NFX1, NGDN, NGLY1, NHERF1, NHLRC2, NHLRC3, NIBAN3, NISCH, NIT2, NKIRAS2, NLGN2, NLRC4, NME2, NME3, NOD2, NOP10, NOP14, NOP56, NR1H2, NR2C1, NR6A1, NSMCE2, NSUN2, NT5DC2, NT5DC3, NTPCR, NUCKS1, NUCLEOLIN, NUDT1, NUDT16, NUDT18, NUDT2, NUDT21, NUDT4, NUFIP1, NUP133, NUP205, NUP50, NUP54, NUP62, NUS1, NUTM1, NYX, OAS2, ODAD1, ODF2, OGA, OGDH, OGFOD1, OGG1, OIP5, ORC4, ORC6, ORMDL2, P2RX3, P2RX7, P4HA1, P4HB, PABIR1, PADI2, PAF1, PAN2, PAN3, PAOX, PAQR7, PARK7, PATL1, PBX2, PCCB, PCIF1, PCM1, PCMT1, PCMTD1, PCNA, PCNP, PCSK7, PCYT1A, PDCD6IP, PDE12, PDE7B, PDHB, PDHX, PDIA4, PDK3, PDSS2, PDZD11, PEAK1, PEF1, PER1, PEX1, PEX7, PFDN6, PFKM, PFN1, PGAP2, PGK1, PGRMC2, PHC3, PHETA2, PHF13, PHF2, PHF21A, PHF6, PHKA1, PHOSPHO2, PHTF2, PHYKPL, PI4K2A, PI4KA, PIGG, PIGM, PIGN, PIH1D1, PIK3CA, PIK3CD, PIK3R1, PIK3R3, PIKFYVE, PIP4P2, PITPNM1, PKD2L1, PKM, PLA2G6, PLA2G7, PLAA, PLCB2, PLCL2, PLEK, PLEKHH3, PLK4, PLSCR1, PLXDC1, PMAIP1, PMF1, POFUT1, POGLUT3, POLE4, POLG2, POLI, POLK, POLL, POLN, POLR1C, POLR2A, POLR2G, POLR2I, POLR3B, POLR3C, PON2, POP7, PPFIA3, PPFIBP2, PPIG, PPM1B, PPM1D, PPM1H, PPM1M, PPOX, PPP1CB, PPP1R11, PPP1R12C, PPP1R13L, PPP1R15A, PPP1R18, PPP1R27, PPP1R9B, PPP2R1B, PPP2R2D, PPP2R5E, PPP3R1, PPP4C, PPP6R1, PPWD1, PQBP1, PRADC1, PRAMEF8, PRCC, PRDM2, PRDX2, PRDX3, PRIMPOL, PRKAG1, PRKAR1A, PRPF38B, PRPF39, PRPF4, PRPF6, PRR11, PRR12, PRRC1, PRSS56, PSMA4, PSMB1, PSMB2, PSMB7, PSMB8, PSMC3, PSMC3IP, PSMD11, PSMD12, PSMD6, PSME1, PSME3, PSTPIP1, PTAFR, PTDSS1, PTGER2, PTGES2, PTGR2, PTGR3, PTGS1, PTPN23, PTS, PUF60, PWWP2B, PYGL, PYHIN1, PYM1, PYROXD2, QKI, QTMAN, R3HDM1, RAB11FIP2, RAB13, RAB18, RAB28, RAB30, RAB43, RAB6A, RAB7B, RAB8B, RABAC1, RABGAP1, RABGEF1, RABGGTA, RABGGTB, RABIF, RAD17, RAD51B, RAD9A, RAE1, RALGAPA2, RANBP9, RAP1B, RASA1, RASA3, RASSF4, RAVER1, RBBP7, RBCK1, RBKS, RBM18, RBM22, RBM26, RBM42, RBM47, RBM7, RBMX, RBX1, RCC2, RCCD1, RCOR1, RDH10, RDM1, RELL1, RENBP, RERE, RETREG2, REXO1, RFWD3, RFX1, RFX7, RFXANK, RGS1, RGS14, RIC8B, RILP, RIOK2, RMDN1, RNASEH2A, RNF114, RNF146, RNF150, RNF151, RNF168, RNF170, RNF20, RNF4, RNF41, RNGTT, RO60, ROM1, ROPN1L, RP9, RPL10, RPL13A, RPL22L1, RPL23, RPL26, RPL27A, RPL34, RPL37A, RPL4, RPL41, RPL7L1, RPL9, RPLP1, RPLP2, RPRD2, RPS14, RPS15, RPS15A, RPS19, RPS2, RPS29, RPS5, RPS6KA3, RPS7, RRAGC, RRAS, RRP12, RRP8, RS1, RSAD2, RSL1D1, RTL5, RTN3, RUBCN, RUNDC1, RUSC2, RUVBL2, RXRB, S100A10, S1PR2, SACM1L, SAFB2, SAMD10, SAMD4A, SAMD8, SAMHD1, SAMTOR, SARAF, SARS2, SASS6, SAT1, SBDS, SCARF1, SCLY, SCNM1, SCPEP1, SCRN3, SDF2, SDHAF1, SDHAF2, SEC11A, SEC16A, SEC23A, SEC23B, SEC24D, SEC31A, SEC61A1, SEC61G, SEC62, SELENOW, SEMA3B, SENP3, SENP6, SERBP1, SERF2, SERTAD2, SESN1, SESN2, SESTD1, SF1, SF3A3, SF3B4, SGPP1, SGTA, SGTB, SH2B3, SH3BGRL, SH3BP1, SH3BP5L, SH3GL1, SHOC2, SIAH1, SIDT2, SIK3, SIN3B, SIRT3, SKA2, SKA3, SKIL, SLAIN2, SLC16A6, SLC19A2, SLC25A19, SLC25A25, SLC25A3, SLC25A37, SLC25A43, SLC25A5, SLC25A53, SLC27A1, SLC29A2, SLC30A6, SLC30A7, SLC30A9, SLC35B1, SLC35E2B, SLC35F5, SLC35G3, SLC36A4, SLC38A6, SLC39A9, SLC3A2, SLC4A1AP, SLC75A1, SLC9A1, SLC9A8, SLU7, SLX1B, SMAD7, SMARCD1, SMARCD2, SMC2, SMC4, SMG1, SMIM14, SMIM15, SMIM8, SMPDL3A, SMYD4, SNAP23, SNAPC5, SNRNP40, SNRNP48, SNRPB, SNTB2, SNW1, SNX1, SNX10, SNX2, SNX32, SNX33, SNX4, SNX9, SOD2, SORBS3, SOS2, SOWAHC, SP100, SP4, SPATA1, SPATA2, SPATA6, SPG11, SPG7, SPHK2, SPTSSA, SRA1, SRCAP, SRD5A3, SREBF1, SRGAP2, SRP19, SRP72, SRRD, SRSF1, SRSF10, SRSF11, SRSF5, SRSF6, SSB, SSMEM1, SSNA1, SSR1, SSR2, SSRP1, ST13, ST8SIA4, STAP1, STAT1, STAT2, STING1, STK11, STK16, STK38, STK4, STRN3, STX12, STX16, STX5, SUCO, SUGCT, SUMO1, SUPT7L, SURF1, SURF2, SUSD6, SUV39H1, SUZ12, SWSAP1, SWT1, SYNGR4, SZRD1, TAB1, TACC3, TAF6, TAF7, TAF9, TAL1, TAPBPL, TASOR, TATDN1, TATDN2, TBC1D10B, TBC1D10C, TBC1D2, TBC1D8, TBCC, TBKBP1, TBL1X, TBP, TCF7L2, TCP11L1, TCTA, TDG, TECPR1, TECPR2, TEFM, TEP1, TFE3, TFEC, TGS1, THAP12, THAP3, THAP4, THAP7, THBD, THBS1, THEMIS2, THOC1, TIAL1, TIFA, TIGD2, TIGD5, TIMM10B, TIMM17B, TIMM44, TIMM8B, TK1, TK2, TKFC, TLCD2, TLE3, TLE4, TMA16, TMED1, TMED10, TMED5, TMED7, TMEM11, TMEM141, TMEM164, TMEM175, TMEM176A, TMEM192, TMEM209, TMEM222, TMEM238, TMEM256, TMEM258, TMEM33, TMEM43, TMEM50A, TMEM60, TMEM68, TMEM80, TMF1, TMLHE, TMPPE, TNFRSF14, TNFRSF1A, TNFSF12, TNIP1, TNKS2, TNNC1, TOE1, TOM1, TOM1L2, TOMM20, TOMM34, TOMM70, TOP2B, TOP3A, TOP3B, TOR4A, TPD52, TPD52L2, TPGS1, TPM4, TRAF3, TRAP1, TRAPPC11, TRAPPC6B, TRAPPC9, TRIM37, TRIM41, TRIM66, TRMT10A, TRMT10C, TRMT5, TRMT61B, TRNT1, TSC22D4, TSLIG3C, TSN, TSPAN33, TSPO, TSPYL2, TSR1, TTC14, TTC19, TTC23, TTC32, TTC39C, TTC9C, TTI1, TTK, TTPAL, TUBA1A, TUBA1B, TUBB, TUBD1, TUBGCP4, TUG1, TUSC1, TUT7, TVP23B, TWF2, TXN2, TXNDC11, TXNDC9, TYW1, UAP1, UBA52, UBAC2, UBALD2, UBAP1, UBE2B, UBE2G1, UBE2J1, UBE2J2, UBE2K, UBE2L6, UBE2M, UBE2W, UBIAD1, UBL3, UBP1, UBQLN2, UBQLN4, UBTD1, UFM1, UFSP2, UGGT1, UGP2, UHRF2, ULBP1, UNC13D, UNC50, UPF3B, UQCC1, UQCC5, UQCRB, UQCRQ, USE1, USP15, USP18, USP19, USP28, USP35, USP39, USP5, UTP15, UTP6, UVSSA, UXT, VAMP2, VAMP3, VAMP4, VAPB, VASP, VBP1, VDAC3, VIPAS39, VMA22, VPREB1, VPS13B, VPS13C, VPS16, VPS26A, VPS26B, VPS26C, VPS33A, VPS35, VPS9D1, VTI1A, WAC, WASHC1, WBP4, WDFY3, WDFY4, WDR11, WDR26, WDR37, WDR4, WDR44, WDR45, WDR5, WDR5B, WDR83OS, WDR91, WHR1, WLS, WNK1, WRAP73, WSB2, WWC2, WWP1, XAF1, XPNPEP1, XPNPEP3, XPO4, XPOT, XRN1, YIPF4, YME1L1, YOD1, YPEL2, YRDC, YTHDF2, ZBED4, ZBTB17, ZBTB26, ZBTB3, ZBTB34, ZBTB37, ZBTB4, ZBTB46, ZBTB5, ZBTB7A, ZC3H12A, ZC3H12D, ZC3H13, ZCCHC2, ZCCHC9, ZDHHC1, ZDHHC17, ZDHHC4, ZDHHC5, ZFP90, ZFPM1, ZFYVE19, ZFYVE26, ZHX1, ZNF106, ZNF148, ZNF219, ZNF276, ZNF394, ZNG1A, ZNHIT2, ZNRF2, ZRANB1, ZRANB2, ZSWIM3, ZSWIM8, ZWILCH

Column: 41467_2022_28531_MOESM8_ESM.xlsx-Supplementary_Data_5-Unnamed_11
Caption: processes were among the most significantly enriched biological pathways (Fig. 6c; see Supplementary Fig. **5**)  Supplementary Data 5
Genes (11): ELF1, ELF3, ETS1, GABPA, IRF3, IRF9, JUN, MAX, NR5A2, PAX5, YY1
